Gene lists read by software from the paper's tables and supplementary files (Rummagene). Names were converted to human gene symbols, whatever the organism studied; row order is not kept.

Genes (22): ACO2, COX4I1, DHODH, EEA1, GPX4, HSPA5, KEAP1, LAMP1, LOX, MAP1LC3A, MFF, MFN1, OPA1, PINK1, SLC2A1, SLC2A4, SLC7A11, TFAP2A, TOMM20, TUBA4A, VDAC1, VHL
Column: mmc1.pdf-4-Unnamed_0; mmc2.pdf-49-Unnamed_0

Paper: PMC13589490
